Paper: PMC9869801
Gene lists read by software from the paper's tables and supplementary files (Rummagene). Names were converted to human gene symbols, whatever the organism studied; row order is not kept.

Column: nsa-16-1.nxml--Top_Ten_Proteins_Up-_and_Downregulated_Relative_to_the_Control_Group
Caption: top ten proteins that were most significantly differentiated by the S proteins were selected (**Table 2**)  List of the Selected Top Ten Proteins with Significantly Altered Expression Levels Induced by the Presence of S Proteins Relative to the Control Group Based on at Least 2-Fold Change of Expression LevelGene SymbolUpregulatedHDAC2STOML2SOD2HSD17B4COX1/PTGS1CD59CNN3CAVIN4TTNRPS3DownregulatedHRNRKRT9
Genes (11): CAVIN4, TTN, SOD2, CD59, HRNR, HDAC2, CNN3, HSD17B4, RPS3, KRT9, STOML2
